Paper: PMC10210545
Source: Rummagene, which extracts columns of genes from supplementary tables. Genes are given as human symbols even where the study used another organism, and not in the table's order.

Column: v1.xml-Table_2-ID
Genes (5): GP2 CD36 GP6 GP5 GTPBP1
